Paper: PMC2976783
Source: Rummagene, which extracts columns of genes from supplementary tables. Genes are given as human symbols even where the study used another organism, and not in the table's order.

Column: v1.xml-Table_1-Unnamed_0
Genes (23): BNIP2 BID CASP10 CASP5 BAG4 BCL2 CASP6 CASP2 BCL2A1 BNIP3 DFFB BCL2L12 AIF1 BAG1 CASP3 BCL2L13 BAX BAG5 BIK CASP7 HRK CASP4 BAG3
